Paper: PMC3102668 (part 3 of 7)
Source: Rummagene, which extracts columns of genes from supplementary tables. Genes are given as human symbols even where the study used another organism, and not in the table's order.

Column: pone.0019774.s019.xls-Landrace-signal-flow-Gene2
Caption: probably related to muscle development, were identified by GO and pathway analysis (Table S6, **S7**)  Signal-flow analysis of muscle developmental genes. (XLS)  Click here for additional data file
Genes (166): PRKAG3, PTEN, ITGAV, SMAD1, ID2, MAPK12, ACADM, CYP27A1, ACACB, NOTCH4, CDH1, PLCB4, TJP1, SORBS1, STMN1, ACTN2, IKBKB, IKBKG, E2F1, ITGB6, PTK2, SHC1, ADAM17, CHEK2, CCR5, CAMK2D, PLA2G6, TAB1, ANAPC7, MYL2, TP53, MAPKAPK5, FZD3, MAPK3, EP300, CCNA1, ACSL4, FGFR2, MYLK, ACVR1, E2F5, TRAF6, SCD, TLN2, VEGFD, MYL11, JAK1, TCF7L2, CXCR4, CCND2, SLC2A1, HIF1A, CCNG1, MMP2, ANGPTL4, ID4, TYK2, JMJD7-PLA2G4B, STAT1, CPT1B, CX3CR1, SERPINE1, SMAD3, KDR, PPARGC1A, PPP3CA, CCNB2, ID1, IGFBP3, ARAF, PGF, VCAM1, ICAM1, ANAPC5, NFATC3, SRC, PPP3CC, CREB1, TGFB2, ITGB5, PRKAA2, NFATC4, NECTIN2, CDKN1A, SP1, FZD6, TGFB3, CDK2, MEF2C, JUP, ITGA6, LIMK2, WNT10B, ACTN1, CRK, ILK, RBL1, TGFB1, EPAS1, NFKB1, LEF1, GRK2, NECTIN1, FOS, GADD45A, KIT, MSN, GADD45G, ITGA5, RHOQ, CLDN5, HRAS, CAMK2G, ITGA2B, MAPK8, PIK3CG, SFN, SPI1, CDC25C, IGF1, ITGA9, STAT3, MAGI3, CD36, CDK4, NOTCH2, CAV1, NRAS, RBPJ, VCL, PYGM, MAP2K6, MAPK1, TGFBR1, DAG1, MET, THBS1, MAP3K7, MAPK13, RPS6KA5, MAP3K4, CAV2, FAS, RELA, CDKN1B, JUN, MMP14, ITGB1, JAK2, PLA2G3, PIK3R5, ATF4, SLC2A4, CRKL, SHISA5, FLT1, PRKCB, STAT2, SMAD9, CFL2, GYS1, CTNNA1, SMAD4, ITGB3, MAP2K1, CALM1

Column: pone.0019774.s019.xls-Lantang-signal-flow-Gene1
Caption: probably related to muscle development, were identified by GO and pathway analysis (Table S6, **S7**)  Signal-flow analysis of muscle developmental genes. (XLS)  Click here for additional data file
Genes (208): TGFB1, SH3GL3, ANAPC5, CCNA1, FLT1, FLNB, TGFBR1, INHBB, HRAS, CASP3, COL5A3, ARNT, ATF4, CALCRL, ADAM17, SOX17, IKBKG, CRKL, THBS1, MAGI3, FLNC, PPP1R3C, CALM1, CXCL12, CDKN1A, TYK2, FGFR2, CDC20, TGFB2, CDK4, CTNNA1, PGF, PTEN, PPP3CB, MAP3K7, PPARA, SREBF1, MMP14, PLA2G6, STAT2, TGFB3, PLA2G3, RAMP1, TPM3, CHEK2, VTN, SH3GLB2, GRIN1, GSK3B, COL4A6, CX3CR1, PPP2CA, WNT10B, ITGA6, TLN2, TRAF6, EGF, CRK, CCR5, CAMK2D, SFRP4, IGF1, NOTCH2, COL11A1, PIK3CG, MAP3K4, JUN, GADD45G, CXCR4, FGF9, RPS6KA5, FOXO1, COL6A1, CAMK2G, ATM, CDK2, VEGFD, HSPA1A, CREB1, PPM1A, CDKN1B, JMJD7-PLA2G4B, GRK2, ITGB6, IFNG, VCL, ITGB3, PPP3CC, PPP2R1A, ACTN2, TNXB, JAG1, SFN, MAP2K1, MAP2K6, EPOR, NFKB1, MAPK13, MAPK14, RASA2, ACVR1, CLDN5, STAT1, BUB3, JUP, JAK2, MAPK3, LIMK2, TP53, PPP1CA, NOTCH4, PRKCB, CDH1, GRK7, SMAD9, CXCL8, NECTIN2, ERBB4, SMAD3, GHR, ANAPC7, GNAS, JAK1, SMAD1, EP300, PPARG, PTPRR, INSR, WWP1, PRKAG3, ITGAV, PPP1R12A, ACACB, FN1, SMAD6, ITGA9, COL1A2, KIT, NCOR2, PTK2, SMAD4, IGFBP3, NRAS, RUNX1T1, BMPR1A, MAPK1, MSN, PRKCH, ITGA5, PLCB4, IKBKB, MET, GRK3, PPP1CB, DCN, ITGB5, ARAF, GRK5, TNC, EPAS1, NCSTN, FZD3, APH1A, RAP1A, MAP3K20, RBL1, MAPK8, FOS, ACTN1, STAT4, COL5A1, HIF1A, TCF7L2, SLC9A1, TNFRSF1A, COL6A2, LAMB1, TRPC1, MAPK12, LEF1, TJP1, PPP3CA, PLCE1, YWHAZ, VCAM1, ITGB8, PRKAA2, ITGA2B, IL21R, YWHAH, SRC, MYLK, HSPA6, ITGB1, STAT3, CPT1B, THBS3, BMPR1B, RELA, SFRP1, KDR, TAB1, CCND2, GADD45A, FZD6, SRF, HDAC2, CD14

Column: pone.0019774.s019.xls-Lantang-signal-flow-Gene2
Caption: probably related to muscle development, were identified by GO and pathway analysis (Table S6, **S7**)  Signal-flow analysis of muscle developmental genes. (XLS)  Click here for additional data file
Genes (182): RBPJ, MMP14, MAPK13, MSN, CAMK2G, SLC27A1, SMAD1, ID2, DAG1, ACTN2, RELA, CAMK2D, CCR5, CCNA1, STMN1, TRAF6, CXCR4, WNT10B, ITGA6, FZD3, TGFBR1, MAP2K1, CCND2, PLA2G6, GYS1, MMP2, TYK2, ITGA9, NRAS, STK4, MEF2C, SCD, IKBKG, JAK1, ICAM1, LIMK2, MYLK, CDKN1A, ACSL4, SMAD6, TGFB3, PPP3CB, ITGB3, NFATC4, FOS, GNAS, ITGAV, CXCL8, PIK3CG, SMAD4, FZD6, MAPKAPK5, CDKN1B, ACVR2B, JAK2, SRC, NOTCH2, NFATC3, THBS1, NFKB1, ACACB, CCNB2, ILK, TJP1, TCF7L2, ID4, STAT1, TLN2, ANAPC5, KDR, ACTN1, MYL2, SLC2A4, ADAM17, CX3CR1, ITGB1, STAT3, SPI1, PRKAA2, JMJD7-PLA2G4B, MAPK1, PPP3CA, CDH1, ATF4, IGF1, MAPK8, STAT4, RBL1, PTEN, PGF, GRK2, SLC2A1, SMAD3, EPAS1, CHEK2, RYR1, CDK4, PRKAG3, TGFB2, HIF1A, PTK2, ARAF, ACVR1, RPS6KA5, VEGFD, NOTCH4, GRK3, SHISA5, NECTIN2, MAPK12, CCNG1, VCAM1, MYL11, VCL, FGFR2, CREB1, IKBKB, PYGM, CAV2, FLT1, PLCB4, ERBB4, SMAD9, JUN, PPARGC1A, IGFBP3, ANAPC7, ITGA2B, ANGPTL4, SERPINE1, CDK2, E2F5, ITGB6, CRK, CPT1B, CALM1, ACADM, CTNNA1, CYP27A1, ITGB5, PPP3CC, HRAS, ACVR2A, MAPK3, CDC25C, CLDN5, MAP2K6, LEF1, GADD45G, RYR3, TGFB1, MET, TAB1, SORBS1, TP53, CRKL, ITGB8, MAP3K4, PRKCB, SP1, CD36, RHOQ, JUP, SHC1, STAT2, NFATC2, KIT, PLA2G3, E2F1, GRIN1, CASP3, SFN, GADD45A, CFL2, MAP3K7, FAS, CAV1, MAPK14, ID1, MAGI3, EP300, ITGA5

Column: pone.0019774.s021.xls-LR2_vs_LR1-up_regulation-pig_gene_name
Caption: All pathways of DE genes were summarized in **Table S9**  Signaling pathways of DE genes. (XLS)  Click here for additional data file
Genes (46): PGAM2, ATP5F1A, CACNG1, CKMT2, COX7C, ARPC5, TGFB3, H2AZ1, SLC25A6, CKM, HSP90AB1, DCN, MEF2C, CAV2, CAV1, RPS20, ACADL, MYL11, PTGS1, ATIC, CTSB, AMPD1, CA3, ENO3, RPL22, NME2, DDOST, RAMP1, FABP3, EIF4E2, ACADM, ADSS1, RYR1, CDH5, OTC, TPM2, RPSA, PLA2G7, NUDT2, PSMB7, EPHX1, MYH7, ARPC1B, AKR1B1, PLCD4, TPM3

Column: pone.0019774.s021.xls-LR2_vs_LR1-up_regulation-human_Gene
Caption: All pathways of DE genes were summarized in **Table S9**  Signaling pathways of DE genes. (XLS)  Click here for additional data file
Genes (60): AKR1B1, AMPD1, DCN, DDOST, RAD23B, NTN1, TGFB3, H2AZ1, CKM, TPM3, LYPLA1, TUBA4A, RPL22, NME1-NME2, ENO3, POLR1D, RPSA, ACTN2, ATP5F1A, ACADM, MEF2C, PSMB4, ARPC1B, ATP5PO, ATIC, SLC25A6, NUDT2, PGAM2, TPM2, STMN1, ACADL, ATP6V1G1, COX17, BIRC3, CAV2, EPHX1, PTGS1, CDH5, RPS20, MYL11, CAV1, CACNG1, CTSB, HSP90AB1, CA3, FABP3, MYH7, NDUFV2, COX7C, PSMB7, EIF4E2, CDKN1A, PLA2G7, PLCD4, ATP5F1B, RAMP1, CKMT2, ADSS1, RYR1, CHST14

Column: pone.0019774.s021.xls-LR2_vs_LR1-down_regulation-pig_Gene_symbol
Caption: All pathways of DE genes were summarized in **Table S9**  Signaling pathways of DE genes. (XLS)  Click here for additional data file
Genes (72): SGMS1, TBK1, ID2, CD81, THBS1, TNC, PLAT, CS, CRK, QDPR, CDK4, KIT, RELA, SQLE, CD55, RPL14, CLTC, YWHAZ, VCL, CYP51A1, ATP6V1H, HEXB, DNMT1, SDHD, CPE, PTEN, HIF1A, EDNRA, BMP4, NFKB1, PAFAH1B1, GANAB, ABCG2, ENPP1, FUT8, RDX, SFRP4, DLST, PPP1R3C, TYK2, GUSB, UCHL1, B3GNT5, SERPING1, CXCL12, FMO1, GPI, PSME1, STAT2, HSPA5, PIK3C3, HMGB1, ATF4, ACLY, IDH3B, HADHA, GPX4, HYAL2, HMOX1, SERPINA1, PIGK, EFNA1, FH, GOT2, EPHA4, ATP2A2, COL5A1, ITGB1, PPP2R1A, SMAD4, APP, DLD

Column: pone.0019774.s021.xls-LR2_vs_LR1-down_regulation-human_Gene
Caption: All pathways of DE genes were summarized in **Table S9**  Signaling pathways of DE genes. (XLS)  Click here for additional data file
Genes (123): ARPC3, TBK1, GOT2, VCL, ITGB1, NLGN3, CHSY1, PLAT, HMOX1, SMAD4, KIT, UAP1, PSD, HSPA5, EPHA4, DLD, CXCL12, CDK4, STAT2, SGPP1, RPLP0, PTDSS1, UCHL1, DNMT1, ACLY, PISD, PTGES, GANAB, MTAP, NCSTN, ORC4, UBE2W, PAPSS2, HSP90AA1, ATP1A2, PIK3C3, APP, VDAC3, ATP6V1H, PI4KA, NFKB1, SQLE, SEMA6D, CS, COL11A1, RPL14, SDHD, EFNA1, UBE2C, RDX, GPI, SLC25A5, ITGA5, EDNRA, MAN1A1, GUSB, CPE, SFRP4, CRY1, TNC, CYP51A1, BUB3, YWHAZ, HEXB, CD81, RELA, FUT8, ID2, CYBA, RAB22A, NEFL, PAFAH1B1, SRC, HADHA, APH1A, DLST, BMP4, TYK2, ASAP1, ITGA2B, GPX4, NFATC4, YWHAH, CLTC, CRK, IDH3B, HMGB1, LAMP2, PPM1A, FGD1, MAGI3, ATF4, ARG2, B3GNT5, GNAS, SERPINA1, CFH, SGMS1, PPP1R3C, ACVR1, HIF1A, HDAC2, PSME1, HYAL2, PPP2R1A, PSMB4, ATP2A2, CALM1, NEO1, FMO1, NOTCH2, SEC22B, THBS1, QDPR, ABCG2, CD55, SHC1, ENPP1, ITGB5, HERC1, PIGK, SERPING1, CLN5

Column: pone.0019774.s021.xls-LR3_vs_LR2-up_regulation-pig_Gene_symbol
Caption: All pathways of DE genes were summarized in **Table S9**  Signaling pathways of DE genes. (XLS)  Click here for additional data file
Genes (23): FOS, RAMP1, CA3, TPM2, MYL11, MYH7, AMPD1, ATF4, APOE, EGF, SFRP4, MMP2, DCN, MEF2C, CKM, ADSL, PGAM2, PFKM, TPM3, CFL2, ENO3, RPL14, COL5A1

Column: pone.0019774.s021.xls-LR3_vs_LR2-up_regulation-human_Gene
Caption: All pathways of DE genes were summarized in **Table S9**  Signaling pathways of DE genes. (XLS)  Click here for additional data file
Genes (27): MYH7, CFL2, CDKN1A, PGAM2, AMPD1, MMP2, ARPC3, ACTN2, ENO3, APOE, NDUFB9, FOS, SFRP4, ATF4, MYL11, RPL14, TPM3, CKM, PFKM, DCN, TPM2, THBS3, RAMP1, MEF2C, ADSL, CA3, EGF

Column: pone.0019774.s021.xls-LR3_vs_LR2-down_regulation-pig_Gene_symbol
Caption: All pathways of DE genes were summarized in **Table S9**  Signaling pathways of DE genes. (XLS)  Click here for additional data file
Genes (20): EIF4E2, PCCB, CTSB, TGFB3, RPSA, HSP90B1, AKR1B1, COX7C, NUDT2, LDHB, RPS20, HSP90AB1, ATIC, PSMB7, H2AZ1, FABP3, NME2, YWHAZ, PRDX6, ATP5F1A

Column: pone.0019774.s021.xls-LR3_vs_LR2-down_regulation-human_Gene
Caption: All pathways of DE genes were summarized in **Table S9**  Signaling pathways of DE genes. (XLS)  Click here for additional data file
Genes (32): PSMB7, BIRC3, FABP3, H2AZ1, RPS20, PSMB4, COX17, RAB13, LDHB, NME1-NME2, HSP90AB1, YWHAZ, AKR1B1, COX7C, PSMC1, STMN1, NUDT2, PMM1, ATP5F1A, HSP90B1, PRDX6, CTSB, ATP5PO, SDC2, PCCB, RPSA, MACROH2A2, ATIC, TGFB3, APH1A, POLR1D, EIF4E2

Column: pone.0019774.s021.xls-LR4_vs_LR3-up_regulation-pig_Gene_symbol
Caption: All pathways of DE genes were summarized in **Table S9**  Signaling pathways of DE genes. (XLS)  Click here for additional data file
Genes (15): CKM, RYR1, MEF2C, RPS20, RAMP1, SLC2A4, AMPD1, PGK1, ENO3, PGAM2, CACNG1, TPM2, EGF, CDH5, MYL11

Column: pone.0019774.s021.xls-LR4_vs_LR3-up_regulation-human_Gene
Caption: All pathways of DE genes were summarized in **Table S9**  Signaling pathways of DE genes. (XLS)  Click here for additional data file
Genes (20): ATP5F1B, SLC2A4, MYL11, RPS20, CKM, AMPD1, NDUFV2, RYR1, CDH5, ENO3, EGF, PGK1, GMPR2, CACNG1, RAMP1, MEF2C, PGAM2, TPM2, RPLP0, ACTN2

Column: pone.0019774.s021.xls-LR4_vs_LR3-down_regulation-pig_Gene_symbol
Caption: All pathways of DE genes were summarized in **Table S9**  Signaling pathways of DE genes. (XLS)  Click here for additional data file
Genes (19): TPM3, DCN, GPX1, RPSA, LDHB, MMP2, FABP3, COL5A1, PSMD4, CDK4, CPE, MAGED1, SLC25A6, CA3, ATP1A1, YWHAZ, AKR1B1, APOE, MYH7

Column: pone.0019774.s021.xls-LR4_vs_LR3-down_regulation-human_Gene
Caption: All pathways of DE genes were summarized in **Table S9**  Signaling pathways of DE genes. (XLS)  Click here for additional data file
Genes (23): CKS1B, ATP1A1, TPM3, AKR1B1, THBS3, DCN, MAGED1, CA3, APOE, SLC25A6, COL11A1, STMN1, LDHB, FABP3, GPX1, PSMD4, CDK4, PSMB4, MMP2, RPSA, MYH7, CPE, YWHAZ

Column: pone.0019774.s021.xls-LR5_vs_LR4-up_regulation-pig_Gene_symbol
Caption: All pathways of DE genes were summarized in **Table S9**  Signaling pathways of DE genes. (XLS)  Click here for additional data file
Genes (20): ENO3, CDH5, ACADS, CAV1, GHR, RPS20, COX7C, ACSL4, CAV2, ATP5F1A, CKM, AKR1B1, SLC2A4, TPM2, ADSL, RPSA, MYH7, MYL11, HSP90B1, IDH3B

Column: pone.0019774.s021.xls-LR5_vs_LR4-up_regulation-human_Gene
Caption: All pathways of DE genes were summarized in **Table S9**  Signaling pathways of DE genes. (XLS)  Click here for additional data file
Genes (28): COX17, ENO3, GHR, BIRC3, RPS20, TPM2, CDH5, CKM, MYL11, ATP5F1A, ACADS, IDH3B, PSMC1, ATP5F1B, MYH7, SLC2A4, CAV1, CAV2, CKS1B, HSP90B1, ACSL4, NDUFS2, TNXB, ADSL, COX7C, RAB13, RPSA, AKR1B1

Column: pone.0019774.s021.xls-LR5_vs_LR4-down_regulation-pig_Gene_symbol
Caption: All pathways of DE genes were summarized in **Table S9**  Signaling pathways of DE genes. (XLS)  Click here for additional data file
Genes (10): LDHB, MEF2C, QDPR, CDH1, DDOST, MMP2, DCN, HSP90AB1, RPL14, RXRG

Column: pone.0019774.s021.xls-LR5_vs_LR4-down_regulation-human_Gene
Caption: All pathways of DE genes were summarized in **Table S9**  Signaling pathways of DE genes. (XLS)  Click here for additional data file
Genes (16): NCSTN, HSP90AB1, GMPR2, ACTN2, MMP2, ATP6V1G1, STMN1, LDHB, QDPR, PSMB5, DCN, RXRG, MEF2C, RPL14, DDOST, CDKN1A

Column: pone.0019774.s021.xls-LR6_vs_LR5-up_regulation-pig_Gene_symbol
Caption: All pathways of DE genes were summarized in **Table S9**  Signaling pathways of DE genes. (XLS)  Click here for additional data file
Genes (61): GOT2, AHCY, COX7C, PFKM, GPI, CAT, IDH3B, ACADS, HSD17B4, HADHA, ACO2, CPT1B, MYH7, PPP1CB, GLUL, OGT, ECH1, PKM, PSMC5, GPAT4, ATP2A2, FMO1, DLD, ATP5F1A, PLA2G7, ACADL, HSPA5, ATF4, PGK1, UGP2, PLN, SOD2, ECI2, RYR1, GADD45A, PGAM2, PCK2, CKM, DLST, CS, FABP3, ENO3, SDHD, ACADM, ADSS1, ANGPTL4, ACY1, MAPK12, SLC2A4, PPP1R3C, DDO, TPM3, LDHB, GPX3, SUCLG1, HSP90AB1, PPP2CA, CKMT2, CFL2, MYH2, MYL11

Column: pone.0019774.s021.xls-LR6_vs_LR5-up_regulation-human_Gene
Caption: All pathways of DE genes were summarized in **Table S9**  Signaling pathways of DE genes. (XLS)  Click here for additional data file
Genes (97): PPP1CB, PHGDH, ACADM, PSMB4, CS, SLC25A5, CKMT2, PPP3CC, PGAM2, ARG2, ADSS1, RYR1, DLST, MYH7, NCOR2, CAT, ECI2, CA14, ATP5F1A, GPI, ACADL, SUCLG1, GPX3, ELOC, COQ5, DDIT4, DDO, FABP3, ACACB, GOT2, TPM3, GLUL, CFL2, HSD17B4, CALM1, NFS1, NDUFB6, VDAC3, CPT1B, ATP1A2, GADD45G, UGP2, SHMT2, ENO3, PFKM, OGT, ATP5F1B, ECH1, PSMC5, PKM, DLD, IDE, RAP1A, NDUFB9, CCNG1, TUBA4A, HSP90AB1, SOD2, MYH2, PTDSS1, ATF4, ACTN2, PPP2CA, SLC2A4, IDH3B, HADHA, IDH3A, PPA1, MYL11, PLA2G7, GOT1, HSP90AA1, GADD45A, LDHB, PGK1, ABCB6, HADH, NDUFS2, SDHD, PCK2, CKM, TAF5, HSPA5, COX7C, PPARGC1A, PLN, ATP5PO, MPZ, FMO1, ACADS, ANGPTL4, MYL2, ACO2, AHCY, PPP1R3C, ATP2A2, ACY1

Column: pone.0019774.s021.xls-LR6_vs_LR5-down_regulation-pig_Gene_symbol
Caption: All pathways of DE genes were summarized in **Table S9**  Signaling pathways of DE genes. (XLS)  Click here for additional data file
Genes (48): RPS20, RAMP2, APOE, H2AZ1, YWHAZ, CYP39A1, MMP2, BLM, PSME2, RYR3, VCAM1, SMAD1, RXRG, NME2, CD34, ABCG2, MEF2C, APP, PTH1R, EIF4E2, COL5A1, HSP90B1, RPL14, TCF7L2, SLC25A6, GUSB, AKR1B1, ARPC5, BMPR1B, TYK2, EGF, TPM2, ARPC1B, CPE, NR3C1, CAV1, RPSA, PTGS1, RPL22, DCN, SFRP4, CA3, MAGED1, CDH5, CCL4, CXCL12, ADSL, MMP14

Column: pone.0019774.s021.xls-LR6_vs_LR5-down_regulation-human_Gene
Caption: All pathways of DE genes were summarized in **Table S9**  Signaling pathways of DE genes. (XLS)  Click here for additional data file
Genes (75): BLM, CXCL12, CAV1, HERC2, CA3, BMPR1B, SMAD1, EGF, BIRC3, RPS20, MAGI3, NR3C1, RAD23B, CYBA, RYR3, ACYP1, EP300, POLR1D, ACVR1, RPSA, PSME2, APP, TYK2, RUNX1T1, AKR1B1, E2F1, APOE, ARPC1B, EIF4E2, FGD1, VCAM1, IFNGR1, MMP14, CHST15, RPL22, NDST2, PTGS1, GUSB, STMN1, CDH5, RPL14, NEO1, ABCG2, COL11A1, PGM3, NME1-NME2, CHST14, RPLP0, SPRY2, MEF2C, SLC25A6, MGAT1, TCF7L2, CDK2, DCN, CPE, CYP39A1, CD34, HLA-DRA, YWHAZ, ADSL, MAGED1, RXRG, HSP90B1, H2AZ1, ATP6V1G1, RAMP2, MMP2, PTH1R, CUL7, CKS1B, SFRP4, TPM2, RAB13, MCM4

Column: pone.0019774.s021.xls-LR7_vs_LR6-up_regulation-pig_Gene_symbol
Caption: All pathways of DE genes were summarized in **Table S9**  Signaling pathways of DE genes. (XLS)  Click here for additional data file
Genes (30): AMPD1, CXCL10, CKM, FOS, GPI, SUCLG1, MAPK12, CAT, CTSB, OXCT1, AKR1B1, ADSS1, PGK1, TPM2, KEAP1, PDE4A, PGAM2, RAMP1, FCGR3B, RYR1, EPHX1, CAMK2G, CA3, PKM, C1QA, IRF7, ENO3, CAV1, ATF4, PFKM

Column: pone.0019774.s021.xls-LR7_vs_LR6-up_regulation-human_Gene
Caption: All pathways of DE genes were summarized in **Table S9**  Signaling pathways of DE genes. (XLS)  Click here for additional data file
Genes (41): TPM2, ALDH6A1, GLO1, WWP1, CKM, C1QA, IRF7, CAMK2G, CXCL10, CCNG1, CTSB, PDE4A, ENO3, CA3, POLR1D, AKR1B1, IRF9, ATF4, PKM, GPI, OXCT1, FCGR3B, EP300, CAT, AMPD1, RYR1, EPHX1, ADSS1, TLN2, RAMP1, KEAP1, PGAM2, PGK1, SUCLG1, PPP3CC, FOS, CAV1, CALM1, HLA-DRA, PFKM, ELOC

Column: pone.0019774.s021.xls-LR7_vs_LR6-down_regulation-pig_Gene_symbol
Caption: All pathways of DE genes were summarized in **Table S9**  Signaling pathways of DE genes. (XLS)  Click here for additional data file
Genes (52): GOT2, ACADL, RPS29, PPP2CA, LDHB, PLN, MYH2, COX7C, ATP6V1H, CKMT2, MAGED1, HADHA, MYH7, ATP5F1A, HSD17B4, OGT, COL5A1, PLA2G7, DCN, GADD45A, CACNA2D1, CFL2, DAD1, DDO, PSMA4, ECI2, ACADS, PPP2R1A, ATP2A2, IDH3B, CAMK2D, GPX4, YWHAZ, RPL14, PPP1CB, MYL11, DLD, HSP90AB1, FABP3, DLST, PCK2, ACY1, SETDB1, TYK2, HSP90B1, MEF2C, HSPA5, RPSA, GPX1, QDPR, CPT1B, PDK1

Column: pone.0019774.s021.xls-LR7_vs_LR6-down_regulation-human_Gene
Caption: All pathways of DE genes were summarized in **Table S9**  Signaling pathways of DE genes. (XLS)  Click here for additional data file
Genes (87): BMPR1A, HSP90B1, NDUFV2, DDO, NDUFB9, ATP1A2, ATP5F1B, UBE2W, YWHAH, SETDB1, CFL2, CDKN1A, PCK2, SLC25A5, DLST, TP53, MAGED1, LYPLA1, DHDH, PLN, OGT, DCN, CAMK2D, COQ5, ARPC3, MEF2C, TAF5, NDUFS2, SHMT2, GADD45A, ACTN2, MYL11, ATP6V1H, HSD17B4, PPP2CA, FABP3, CPT1B, MYL2, CACNA2D1, IDH3B, GMPR2, RPLP0, DAD1, RAP1A, MYH7, ECI2, GOT2, IDH3A, SPRY2, GPX4, ARG2, HSPA5, PLA2G7, PPARGC1A, RPL14, LDHB, PPP1CB, HSP90AB1, QDPR, ACY1, PSMA4, ACADL, YWHAZ, PHGDH, GPX1, CKMT2, PSMC1, PPA1, STX7, SSB, ACACB, MYH2, SEMA6C, TUBA4A, HADH, RPSA, TYK2, ATP5F1A, DLD, ATP2A2, CA14, ACADS, COX7C, ABCB6, HADHA, PPP2R1A, PDK1

Column: pone.0019774.s021.xls-LR8_vs_LR7-up_regulation-pig_Gene_symbol
Caption: All pathways of DE genes were summarized in **Table S9**  Signaling pathways of DE genes. (XLS)  Click here for additional data file
Genes (21): PGK1, AMPD1, ARPC1B, CKMT2, ADSS1, CAMK2D, PRDX6, CFL2, CA3, PFKM, GPX1, PPP1R3C, PKM, RXRG, ATF4, EGF, MYL11, GPI, MEF2C, TPM2, CKM

Column: pone.0019774.s021.xls-LR8_vs_LR7-up_regulation-human_Gene
Caption: All pathways of DE genes were summarized in **Table S9**  Signaling pathways of DE genes. (XLS)  Click here for additional data file
Genes (28): MEF2C, GLO1, PRDX6, WWP1, EGF, CFL2, RPLP0, PGK1, GPI, PGM3, PFKM, RXRG, ARG2, ARPC1B, PPP1R3C, CA3, MYL11, ATF4, CCNG1, CAMK2D, ADSS1, TPM2, AMPD1, GPX1, CKM, PPA1, CKMT2, PKM

Column: pone.0019774.s021.xls-LR8_vs_LR7-down_regulation-pig_Gene_symbol
Caption: All pathways of DE genes were summarized in **Table S9**  Signaling pathways of DE genes. (XLS)  Click here for additional data file
Genes (50): GLUL, ANGPTL4, ECH1, THOP1, SLC2A4, HADHA, ACO2, IDH3B, CTSB, SLC25A6, MAPK12, LAMP1, LDHB, DLST, PPP2CA, TPM3, GHR, FMO1, MYH7, ACSL4, FABP3, HSP90B1, AKR1B1, DLD, RPS20, ACADS, CPT1B, RYR1, FOXO1, GOT2, CAV1, ACADM, KEAP1, CAV2, ATG5, COX7C, ACADL, ENO3, EPHX1, UGP2, RELA, PSMC5, CAT, C1QA, HYAL2, JAK1, HSP90AB1, LIPE, RPSA, SUCLG1

Column: pone.0019774.s021.xls-LR8_vs_LR7-down_regulation-human_Gene
Caption: All pathways of DE genes were summarized in **Table S9**  Signaling pathways of DE genes. (XLS)  Click here for additional data file
Genes (76): NTN1, GOT1, KEAP1, FABP3, IDH3A, SLC25A6, MYH7, RELA, DLST, POLR1D, ACADM, IRF9, ACACB, GHR, ASAP1, TNXB, HADHA, ATP5F1B, PSMC1, VDAC3, ENO3, CTSZ, DLD, NPR1, ATG5, HYAL2, CPT1B, LAMP1, RYR1, GOT2, RPS20, EPHX1, HSP90AB1, AKR1B1, PPP2CA, CAV2, PSMB4, NCOR2, SUCLG1, PSMC5, ATP1A2, LIPE, COX7C, ACTN2, IDH3B, FOXO1, CTSB, TLN2, JAK1, CAV1, ANGPTL4, DDIT4, THOP1, C1QA, GLUL, UGP2, CAT, ACADS, COX17, FMO1, SLC2A4, NDUFB6, ATP5PO, EP300, LDHB, ACADL, ECH1, RPSA, GADD45G, GNAS, TPM3, ACO2, NDUFS2, ELOC, ACSL4, HSP90B1

Column: pone.0019774.s021.xls-LR9_vs_LR8-up_regulation-pig_Gene_symbol; pone.0019774.s021.xls-LT9_vs_LT8-up_regulation-pig_Gene_symbol
Caption: All pathways of DE genes were summarized in **Table S9**  Signaling pathways of DE genes. (XLS)  Click here for additional data file
Genes (33): CXCL2, EGF, ENO3, ACO2, RPL14, PTGS1, PFKM, SREBF1, JAK1, CA3, PSMD4, PSMB7, FCGR3B, PSMC5, RYR1, DCN, RPS29, COL5A1, HSPA1A, YWHAZ, TFAM, APOE, SCD, MMP2, LAMP1, NME2, TPI1, FOS, LDHB, ATG4D, COX7C, ARPC1B, ACADM

Column: pone.0019774.s021.xls-LR9_vs_LR8-up_regulation-human_Gene; pone.0019774.s021.xls-LT9_vs_LT8-up_regulation-human_Gene
Caption: All pathways of DE genes were summarized in **Table S9**  Signaling pathways of DE genes. (XLS)  Click here for additional data file
Genes (50): POLR3A, ACO2, NDUFB6, JAK1, RPL14, TPI1, RYR1, RAD23B, TUBA4A, SCD, FCGR3B, COX7C, PSMB5, ENO3, LDHB, PSMB7, DCN, CXCL2, NME1-NME2, ARHGDIB, ACADM, ATP5F1B, CA3, PSMD4, YWHAZ, ATP5PO, PFKM, VPS37A, ACACB, EGF, ATG4D, ACVR1, ATP6V1E1, CETN2, LAMP1, PTGS1, TNFSF13, SREBF1, PSMC5, ATP6V1G1, NEO1, COX17, APOE, HSPA6, ARPC1B, MTA3, MMP2, FOS, TAF5, NDUFB9

Column: pone.0019774.s021.xls-LR9_vs_LR8-down_regulation-pig_Gene_symbol; pone.0019774.s021.xls-LT9_vs_LT8-down_regulation-pig_Gene_symbol
Caption: All pathways of DE genes were summarized in **Table S9**  Signaling pathways of DE genes. (XLS)  Click here for additional data file
Genes (67): TPM3, HIF1A, CXCL10, PPP1CB, CAT, VCL, PLAU, OXCT1, KEAP1, MEF2C, ATP5F1A, GPX1, TPM2, PGAM2, SLC2A4, SERPING1, VCAM1, RXRG, CD9, CAV2, MYL11, CAMK2G, MAPK12, GOT2, PPP2R1A, CAV1, P4HA1, IFNGR2, ATF4, UGP2, RPS20, ADSL, IDH3B, IRF7, PIGK, PPP2R2A, RAMP1, OGT, QDPR, ADSS1, PLN, DAD1, PRDX6, HADHA, HSP90AB1, HRAS, CACNA2D1, AKR1B1, APP, BCKDHA, ITGB1, PRKAG3, GADD45A, SMAD4, UCHL1, PPP1R3C, CXCL12, HSPA5, GPI, CKM, CKMT2, PKM, AHCY, ATP2A2, SOD2, DLST, DLD

Column: pone.0019774.s021.xls-LR9_vs_LR8-down_regulation-human_Gene; pone.0019774.s021.xls-LT9_vs_LT8-down_regulation-human_Gene
Caption: All pathways of DE genes were summarized in **Table S9**  Signaling pathways of DE genes. (XLS)  Click here for additional data file
Genes (101): PPP1R3C, TPM2, ARG2, ATP5F1A, ADSS1, CAV1, UCHL1, HSP90AB1, PPP2R1A, PRKAG3, PIGK, ATF4, NFS1, GPD1, GADD45A, VCL, GNPAT, ADSL, CALM1, CACNA2D1, PTDSS1, NDST2, OXCT1, GPI, CXCL10, QDPR, HADHA, OGT, P4HA1, SMAD4, NDUFV2, LYPLA1, NDUFS2, IRF7, SLC2A4, PPP3CC, HADH, BMPR1A, APP, PGM3, PGAM2, IDH3A, RXRG, RPS20, THTPA, CAB39, DLST, RAP1A, DLD, CAT, ITGB1, IFNGR2, MEF2C, CAV2, UGP2, MYL11, TAF11, HRAS, CAMK2G, GPX1, SHMT2, ELOC, PLN, DAD1, PRDX6, PLAU, DDIT4, GOT2, CKMT2, NRAS, CKM, CXCL12, SERPING1, HSPA5, CD9, HIF1A, GOT1, POLR1D, AKR1B1, RPLP0, IDH3B, SPRY2, HLA-DRA, ANAPC7, ITGA2B, PKM, SOD2, ATP1A2, UAP1, CCNG1, KEAP1, PPP1CB, VCAM1, AHCY, PPM1A, TPM3, RAMP1, HSP90AA1, ATP2A2, BCKDHA, SENP2

Column: pone.0019774.s021.xls-LR10_vs_LR9-up_regulation-pig_Gene_symbol
Caption: All pathways of DE genes were summarized in **Table S9**  Signaling pathways of DE genes. (XLS)  Click here for additional data file
Genes (29): HSP90AB1, GPAT4, GLUL, PPP2CA, RPSA, MYL11, PGAM2, CKM, CAV2, HSP90B1, ACADS, NME2, ARPC1B, FABP3, ADIPOR2, EPHX1, RYR1, ACSL4, MEF2C, ECH1, COX7C, GSTO1, ACADM, GPI, MYH7, CTSB, TYROBP, ACADL, CAT

Column: pone.0019774.s021.xls-LR10_vs_LR9-up_regulation-human_Gene
Caption: All pathways of DE genes were summarized in **Table S9**  Signaling pathways of DE genes. (XLS)  Click here for additional data file
Genes (45): ATP5PO, PPP2CA, POLR3A, NTN1, PGAM2, FABP3, CAT, CKM, GOT1, ARPC1B, RAD23B, COX17, CETN2, MYL11, COX7C, ACADS, CA14, TYROBP, GSTO1, ACADL, PSMC1, ADIPOR2, CTSB, HSP90B1, DDIT4, CAV2, EPHX1, IDE, RPSA, GPI, ACADM, GLUL, HSP90AB1, PSMB4, ACSL4, ELOC, MYH7, ECH1, VPS28, POLR1D, RYR1, TNXB, MEF2C, POLG, NME1-NME2

Column: pone.0019774.s021.xls-LR10_vs_LR9-down_regulation-pig_Gene_symbol
Caption: All pathways of DE genes were summarized in **Table S9**  Signaling pathways of DE genes. (XLS)  Click here for additional data file
Genes (28): ARAF, AMPD1, PGK1, FOS, SUCLG1, COL5A1, PPP1CB, TPM2, ACO2, CA3, EGF, TPI1, JAK1, CFL2, ENO3, PRKAA2, PFKM, LAMP1, TFAM, CACNG1, CAMK2D, CXCL2, RPS20, ATP5F1A, SOD2, LDHB, PPP1R3C, CKMT2

Column: pone.0019774.s021.xls-LR10_vs_LR9-down_regulation-human_Gene
Caption: All pathways of DE genes were summarized in **Table S9**  Signaling pathways of DE genes. (XLS)  Click here for additional data file
Genes (36): CAMK2D, LDHB, TPI1, VPS37A, SOD2, PPP1R3C, ACO2, LAMP1, CCNG1, MTA3, PRKAA2, NDUFB9, CFL2, WWP1, CACNG1, TPM2, CA3, EGF, FOS, ENO3, AMPD1, SUCLG1, SEMA6C, NDUFB6, JAK1, ARAF, PSMB5, PGK1, CXCL2, ACTN2, CKMT2, PPP1CB, RPS20, NEO1, ATP5F1A, PFKM

Column: pone.0019774.s021.xls-LT2_vs_LT1-up_regulation-pig_Gene_symbol
Caption: All pathways of DE genes were summarized in **Table S9**  Signaling pathways of DE genes. (XLS)  Click here for additional data file
Genes (42): TPM2, NUDT2, CFL2, DLD, YWHAZ, ADSS1, COL5A1, UGP2, CD81, RYR1, ATF4, MEF2C, CAV1, HSPA5, CA3, HMGB1, AMPD1, PGAM2, OTC, HRAS, RPL14, HSP90B1, MMP2, CRK, TPM3, RXRG, ITGB1, MYH7, SMAD4, MYH2, ENO3, DCN, MYL11, NR3C1, CACNA2D1, GUSB, ARPC1B, ACADS, ATP1B4, CKM, LDHB, GSTO1

Column: pone.0019774.s021.xls-LT2_vs_LT1-up_regulation-human_Gene
Caption: All pathways of DE genes were summarized in **Table S9**  Signaling pathways of DE genes. (XLS)  Click here for additional data file
Genes (60): THBS3, SMAD4, DLD, COL11A1, ENO3, YWHAZ, ATP1B4, NUDT2, GUSB, SEMA6D, HADH, HRAS, HSPA5, CRK, NR3C1, TPM2, CCNG1, PGAM2, CDKN1A, AMPD1, MEF2C, RYR1, RPL14, DCN, ACADS, ACTN2, GSTO1, SGPP1, PSMC1, NRAS, CKM, ITGB1, TPM3, MYL2, PPA1, MAP3K20, TNXB, PLCE1, VDAC3, ADSS1, ATF4, CACNA2D1, CAV1, CFL2, ARPC1B, UGP2, MMP2, MYH7, TUBA4A, MAN1A1, HMGB1, MYH2, GNAS, LDHB, HSP90B1, RXRG, MYL11, CD81, ELOC, CA3

Column: pone.0019774.s021.xls-LT2_vs_LT1-down_regulation-pig_Gene_symbol
Caption: All pathways of DE genes were summarized in **Table S9**  Signaling pathways of DE genes. (XLS)  Click here for additional data file
Genes (39): CPE, LIPA, PPP2R1A, PTH1R, PPP1R14A, PPP2CA, RPS20, CXCL12, ATP6V1G2, UBE2L3, PPP2R2B, CYP11A1, HSD3B1, PLTP, HSD17B4, FMO1, TNC, PTEN, APP, ID4, PSMD4, ACLY, MAOA, SCARB1, UCHL1, CYP51A1, ID2, APOE, H2AZ1, PLAT, ATP5F1A, AHCY, RPLP1, MAGED1, ATP6V1H, RPN1, SNCA, BMP4, SCD

Column: pone.0019774.s021.xls-LT2_vs_LT1-down_regulation-human_Gene
Caption: All pathways of DE genes were summarized in **Table S9**  Signaling pathways of DE genes. (XLS)  Click here for additional data file
Genes (59): SLC25A5, PTH1R, APOE, H2AZ1, NEO1, SNCA, CALM1, NEFL, ACLY, STMN1, CHST14, TNC, PSD, RUNX1T1, ARG2, UBE2L3, GGT7, RAD23B, HDAC2, RPN1, NDUFV2, FMO1, ATP5F1A, RDH11, ACYP1, PPP2R2B, LTA4H, CADM3, GMPR2, PSMD4, HSD17B4, UCHL1, HSD3B2, ATP1A2, ARPC3, YWHAH, SCARB1, MAGED1, PLAT, PPP1R14A, MAOA, PPP2CA, APP, HERC1, RPS20, CXCL12, ID2, CYP11A1, ATP6V1H, PPP2R1A, LIPA, BMP4, SCD, VTA1, PLTP, AHCY, CNTN1, CPE, CYP51A1
